Gene lists read by software from the paper's tables and supplementary files (Rummagene). Names were converted to human gene symbols, whatever the organism studied; row order is not kept.

Genes (22): CTNNB1 OCLN APOD CCNE1 BMP4 CYP19A1 MYC PDZK1 CASP3 CYP1A1 BCL2L1 TJP2 AKT1 TGFB3 ESR1 TJP1 AR ERBB2 CDKN1A MAPK1 BAD MAPK8
Column: v1.xml-Table_1-Abbreviation

Genes (7): TFF1 CYP1A1 CCNA1 CLDN1 ESR1 APOD PDZK1
Column: v1.xml-Table_2-Abbreviation

Paper: PMC4803074
